Paper: PMC5120489 (part 4 of 9)
Gene lists read by software from the paper's tables and supplementary files (Rummagene). Names were converted to human gene symbols, whatever the organism studied; row order is not kept.

Column: 12885_2016_2899_MOESM14_ESM.xlsx-PCF_Amp_Del-Unnamed_220
Genes (96): HTR1E, COL12A1, MYO6, MRAP2, GABRR1, IRAK1BP1, CEP162, CCNC, LYRM2, SRSF12, IMPG1, EPHA7, COQ3, MTO1, TTK, CYB5R4, TPBG, OOEP, CDC50A, CFAP206, UBE2J1, FBXL4, DDX43, BACH2, KCNQ5, KHDC3L, SYNCRIP, KHDC1, SNX14, PNRC1, PRDM13, ZNF292, SLC35A1, CNR1, SENP6, RIPPLY2, CD109, DPPA5, GJB7, BCKDHB, ORC3, MCHR2, CGA, MANEA, CASP8AP2, SPACA1, MMS22L, NT5E, PHIP, SMIM8, PNISR, FAXC, SNAP91, GJA10, NDUFAF4, ELOVL4, SIM1, GPR63, RIMS1, USP45, RRAGD, RNGTT, GABRR2, FUT9, HACE1, RWDD2A, UFL1, DOP1A, PRSS35, ME1, SH3BGRL2, LCA5, ANKRD6, IBTK, OGFRL1, MAP3K7, EEF1A1, UBE3D, ASCC3, HTR1B, CGAS, PM20D2, TBX18, PGM3, HMGN3, KLHL32, AKIRIN2, TENT5A, SLC17A5, COX7A2, RARS2, FILIP1, POU3F2, MDN1, FHL5, GRIK2

Column: 12885_2016_2899_MOESM14_ESM.xlsx-PCF_Amp_Del-Unnamed_221
Genes (22): KLHL32, USP45, PRDM13, ASCC3, MANEA, COQ3, SIM1, FAXC, NDUFAF4, POU3F2, UFL1, FBXL4, HACE1, PNISR, EPHA7, GRIK2, FHL5, FUT9, MMS22L, MCHR2, GPR63, CCNC

Column: 12885_2016_2899_MOESM14_ESM.xlsx-PCF_Amp_Del-Unnamed_223
Genes (19): TRDN, C6orf58, RNF217, HDDC2, ECHDC1, KIAA0408, NCOA7, PTPRK, RNF146, NKAIN2, THEMIS, HINT3, CENPW, MTCL3, TPD52L1, TRMT11, RSPO3, HEY2, CLVS2

Column: 12885_2016_2899_MOESM14_ESM.xlsx-PCF_Amp_Del-Unnamed_225
Genes (77): MAS1, KATNA1, PPP1R14C, SYNJ2, RAET1G, PDE10A, PRR18, C6orf118, ULBP1, ZBTB2, ZDHHC14, DYNLT1, SFT2D1, DCPH1, TMEM181, IYD, SUMO4, QKI, OPRM1, RSPH3, SLC22A3, SLC22A2, AKAP12, SYTL3, NUP43, RAET1E, TFB1M, IPCEF1, SERAC1, TAGAP, TIAM2, PNLDC1, ESR1, PLG, NOX3, ARID1B, GINM1, FBXO5, EZR, FNDC1, PPIL4, RMND1, LPA, SNX9, MTRF1L, MYCT1, PRKN, PCMT1, RAET1L, LATS1, VIP, CLDN20, ACAT2, TBXT, MAP3K4, MRPL18, TCP1, PACRG, IGF2R, SCAF8, CCDC170, MTHFD1L, CNKSR3, RGS17, SLC22A1, PLEKHG1, GTF2H5, SYNE1, ULBP2, SOD2, TULP4, ULBP3, TAB2, AGPAT4, LRP11, WTAP, ZC3H12D

Column: 12885_2016_2899_MOESM14_ESM.xlsx-PCF_Amp_Del-Unnamed_226
Genes (19): GPR31, PDE10A, FRMD1, TTLL2, RNASET2, CCR6, C6orf118, SMOC2, QKI, RPS6KA2, CEP43, SFT2D1, PRR18, TBXT, AFDN, MPC1, UNC93A, KIF25, DACT2

Column: 12885_2016_2899_MOESM14_ESM.xlsx-PCF_Amp_Del-Unnamed_227
Genes (31): PRPS1L1, TMEM106B, ICA1, MEOX2, AHR, AGR3, ANKMY2, C1GALT1, ARL4A, POLR1F, AGR2, AGMO, COL28A1, BZW2, RPA3, GLCCI1, TSPAN13, SNX13, THSD7A, NXPH1, SOSTDC1, DGKB, ETV1, HDAC9, CCZ1B, RSPH10B, PHF14, TWIST1, SCIN, FERD3L, COXFA4

Column: 12885_2016_2899_MOESM14_ESM.xlsx-PCF_Amp_Del-Unnamed_229
Genes (35): CLDN3, NCF1, STX1A, POM121C, MDH2, LIMK1, ABHD11, STYXL1, TBL2, CCL24, ELN, CCL26, RHBDD2, LAT2, CLDN4, HSPB1, GTF2IRD1, GTF2IRD2, TMEM120A, DNAJC30, TRIM73, MLXIPL, VPS37D, GTF2IRD2B, BUD23, GTF2I, RFC2, RCC1L, EIF4H, TMEM270, BCL7B, HIP1, CLIP2, METTL27, POR

Column: 12885_2016_2899_MOESM14_ESM.xlsx-PCF_Amp_Del-Unnamed_230; 12885_2016_2899_MOESM14_ESM.xlsx-CBS_Amp_Del-Unnamed_225
Genes (10): GNAI1, CACNA2D1, SEMA3C, SEMA3E, SEMA3D, SEMA3A, HGF, CD36, PCLO, GNAT3

Column: 12885_2016_2899_MOESM14_ESM.xlsx-PCF_Amp_Del-Unnamed_231
Genes (311): ASZ1, PCOLCE, TSC22D4, STEAP2, PTN, PLXNA4, PTPRZ1, CHRM2, CYP3A43, LRCH4, NDUFA5, POLR2J2, MTERF1, TRIM4, POT1, GRM3, ZSCAN25, STEAP4, CEP41, FBXL13, TAF6, ST7, TSGA13, LRGUK, RASA4, SSMEM1, CTTNBP2, WASL, BCAP29, STRIP2, CACNA2D1, SLC13A1, LMOD2, ZSCAN21, CAV2, TMEM243, PHTF2, SDHAF3, FGL2, BUD31, CAV1, NYAP1, TRAPPC14, ADAM22, TMEM130, SMURF1, VPS50, LRRC17, TMEM60, EXOC4, BAIAP2L1, CREB3L2, TMEM209, GNAT3, AHCYL2, ZNF394, PODXL, ORC5, IFT22, GIGYF1, EPO, SLC26A5, TAS2R16, LMTK2, SEMA3D, HBP1, SLC35B4, DMTF1, CCDC136, ARPC1B, IRF5, MTPN, SEMA3C, BRI3, FEZF1, PPP1R9A, TSPAN33, UPK3B, DUS4L, PTPN12, ANKRD7, CASD1, OR2AE1, ARMC10, DNAJC2, BHLHA15, GNAI1, TRIP6, AKAP9, NRCAM, CBLL1, ZNF789, ING3, FAM133B, FSCN3, ARPC1A, CADPS2, ZNF277, TRIM56, LRRC4, IFRD1, PPP1R3A, ORAI2, TRRAP, MEST, GCC1, FAM3C, ZNHIT1, ZNF804B, SLC12A9, PAX4, DOCK4, CYP3A4, TFEC, FZD1, PON2, CHCHD3, RBM28, CLDN12, PON1, MDFIC, SRI, CPA1, DNAJB9, CNPY4, GATAD1, BPGM, SLC26A3, MET, MUC17, UPK3BL1, ZNF800, ZNF3, PUS7, ATP5MF, CUX1, AKR1B10, LSM8, NAPEPLD, LEP, TMEM140, KLF14, PCLO, RUNDC3B, SYPL1, FOXP2, LSMEM1, LRRN3, ANKIB1, PVRIG, IQUB, KCND2, LAMB4, SAMD9L, STRA8, CYREN, CNOT4, POLR2J3, EPHB4, SH2B2, NAT16, ABCB4, ZNF655, PLOD3, ACTL6B, COL26A1, CLDN15, SLC26A4, LHFPL3, STEAP1, ZKSCAN5, TSPAN12, RINT1, PRKRIP1, OPN1SW, DGKI, SGCE, SLC13A4, GPR37, CALCR, PDK4, ELAPOR2, GPR22, GPR85, DYNC1I1, GNG11, BET1, MAGI2, IMMP2L, TFPI2, CD36, SEMA3A, AKR1B1, MCM7, NRF1, CDK14, CALD1, ZBED8L, PPP1R35, ARF5, CALU, AASS, GRM8, CYP3A7, POLR2J, KMT2E, CDK6, PDAP1, SEMA3E, AGFG2, ASB15, CYP51A1, WDR91, PMPCB, SLC25A40, GJC3, CPED1, PTCD1, CCDC146, TNPO3, ABCB1, TES, POP7, NPTX2, PEX1, KRIT1, COL1A2, CFTR, PSMC2, NAMPT, GNB2, WNT2, GPC2, ASNS, MEPCE, FBXO24, MKLN1, GARIN1A, STAG3, ACHE, AP4M1, SPAM1, ALKBH4, SAMD9, MOGAT3, PNPLA8, RNF148, NUP205, METTL2B, CPSF4, LAMB1, RELN, PON3, THAP5, DLD, PRKAR2B, CAPZA2, MOSPD3, GTPBP10, ZCWPW1, FAM180A, COPS6, IMPDH1, ZAN, ASB4, SRPK2, CYP3A5, RSBN1L, HILPDA, PILRB, WNT16, DLX6, TFR2, CROT, FIS1, UFSP1, GAL3ST4, SND1, PIK3CG, COPG2, CPA5, SLC25A13, HYAL4, VGF, TMEM168, FLNC, DLX5, SERPINE1, SRRT, LRWD1, ATXN7L1, PEG10, HGF, POMZP3, GNGT1, CPA4, GARIN1B, SMO, TAC1, AZGP1, PILRA, DBF4, CPA2, ATP6V1F, AP1S1, COG5, UBE2H, MYL10, ZC3HC1, RNF133, ZKSCAN1

Column: 12885_2016_2899_MOESM14_ESM.xlsx-PCF_Amp_Del-Unnamed_233
Genes (52): IQUB, TAS2R16, FOXP2, HYAL4, WNT16, ANKRD7, CAPZA2, POT1, PNPLA8, ASZ1, PTPRZ1, IMMP2L, FAM3C, CPED1, CAV2, KCND2, NDUFA5, WASL, TMEM168, RNF148, TES, MET, FEZF1, LSM8, RNF133, CADPS2, TFEC, MDFIC, GRM8, THAP5, TSPAN12, LSMEM1, PPP1R3A, CTTNBP2, WNT2, SLC13A1, GPR37, ZNF800, ST7, LMOD2, GPR85, AASS, LRRN3, ZNF277, DOCK4, IFRD1, CAV1, ASB15, CFTR, DNAJB9, SPAM1, ING3

Column: 12885_2016_2899_MOESM14_ESM.xlsx-PCF_Amp_Del-Unnamed_235
Genes (298): BPGM, ACTR3B, GARIN1A, CNPY1, FAM131B, OR2A25, LSMEM1, GBX1, TCAF2, OR9A2, ATXN7L1, FLNC, CLCN1, CNTNAP2, ZC3HC1, KRABD3, CTTNBP2, LRRC61, ADCK2, SOFU1, TAS2R38, RARRES2, DPP6, PTN, CALU, EZH2, LHFPL3, ALKBH4, TES, NUP205, GPR37, MET, ZC3HAV1L, KMT2C, AHCYL2, MKLN1, DUS4L, SYPL1, LAMB1, FSCN3, FEZF1, ARF5, STRA8, GIMAP2, ZNF777, NDUFA5, TSGA13, TPK1, DNAJB6, KCND2, UBE3C, ABCF2, RAB19, RHEB, ATP6V1F, TCAF1, PODXL, DGKI, HYAL4, ATG9B, OPN1SW, EPHB6, RNF133, TMEM176B, HBP1, NRCAM, OR2A14, OR2A42, MKRN1, STRIP2, WDR91, CCDC136, EXOC4, KLF14, TAS2R5, OR2F1, TRPV5, PRSS2, EPHA1, OR2A7, KMT2E, SRPK2, PIP, WEE2, DOCK4, COG5, METTL2B, SMO, CAPZA2, INSIG1, OR2F2, ZNF282, LSM8, ZNF800, GALNT11, PSMC2, VIPR2, POLR2J, POT1, LRRN3, UPK3BL1, COPG2, ATP6V0A4, SLC26A5, RNF32, PRSS58, CHRM2, IRF5, CPA2, EN2, RELN, SSMEM1, CPA4, DLD, KEL, MRPS33, LAMB4, MDFIC, C7orf33, ING3, PDIA4, OR9A4, FAM180A, PIK3CG, LMBR1, AKR1B1, TSPAN33, TRIM24, OR2A1, OR2A5, GIMAP7, SSBP1, SND1, WNT16, WASL, ZNF786, CYREN, CDK5, PMPCB, NCAPG2, GCC1, RINT1, RBM28, CADPS2, TMEM209, BCAP29, AGAP3, AGK, ZNF398, SLC37A3, CTAGE6, ANKRD7, CFTR, CPED1, GARIN1B, REPIN1, ASIC3, SLC26A4, ZNF212, OR2A2, PTPRN2, ARMC10, TRPV6, TMEM176A, TMUB1, ASB10, NRF1, WDR86, ASB15, LRGUK, KCNH2, CAV1, GIMAP1, CNOT4, DYNC2I1, KIAA1549, ESYT2, CAV2, ASZ1, ZNF783, ZC3HAV1, TBXAS1, FBXL13, GPR85, TAS2R60, RBM33, LEP, ABCB8, PRKAG2, ZYX, OR6V1, POLR2J3, THAP5, PNPLA8, SPAM1, SLC35B4, PRKAR2B, SLC13A1, FASTK, IFRD1, PARP12, DNAJC2, KDM7A, RNF148, NOBOX, AASS, OR6B1, TAS2R3, TMEM139, XRCC2, MGAM, FOXP2, DENND2A, TFEC, CREB3L2, ORC5, SMARCD3, AKR1B10, ZNF775, MTPN, IMMP2L, CBLL1, ST7, TNPO3, CLEC2L, IQUB, IMPDH1, UBE2H, TMEM140, NOM1, CPA1, HILPDA, GIMAP8, GALNTL5, ATP6V0E2, GIMAP4, SHH, NAPEPLD, TSPAN12, SLC4A2, FAM3C, RASA4, LRRC17, NUB1, CEP41, SLC26A3, MEST, ZNF277, DNAJB9, PLXNA4, NAMPT, DENND11, LRWD1, TAS2R4, TAS2R40, ZNF467, MNX1, CPA5, NOS3, GPR22, PAXIP1, TAS2R16, CUL1, ARHGEF5, SLC13A4, CHCHD3, CASP2, POLR2J2, TAS2R39, HIPK2, AKR1D1, TAS2R41, PTPRZ1, OR2A12, PUS7, LUC7L2, CRYGN, KLRG2, IFT56, GIMAP5, SVOPL, GIMAP6, TMEM168, CALD1, GRM8, BRAF, HTR5A, PAX4, ZNF746, NDUFB2, GSTK1, ZNF425, WNT2, PRSS1, PPP1R3A, LMOD2, CLEC5A, LRRC4

Column: 12885_2016_2899_MOESM14_ESM.xlsx-PCF_Amp_Del-Unnamed_237
Genes (21): DEFB107A, DEFB1, DEFA4, AGPAT5, DEFB104A, SPAG11B, DEFB103A, XKR5, DEFB107B, DEFB103B, DEFB106B, DEFA3, DEFA5, DEFB104B, ANGPT2, DEFB105A, DEFA1, DEFB106A, DEFA6, MCPH1, DEFB105B

Column: 12885_2016_2899_MOESM14_ESM.xlsx-PCF_Amp_Del-Unnamed_238
Genes (10): DLC1, FGF20, MSR1, SGCZ, MICU3, VPS37A, TUSC3, ZDHHC2, TRMT9B, CNOT7

Column: 12885_2016_2899_MOESM14_ESM.xlsx-PCF_Amp_Del-Unnamed_239
Genes (15): BNIP3L, EBF2, STC1, DPYSL2, NEFM, PNMA2, KCTD9, ADAM28, GNRH1, CDCA2, NEFL, ADAM7, PPP2R2A, DOCK5, ADAMDEC1

Column: 12885_2016_2899_MOESM14_ESM.xlsx-PCF_Amp_Del-Unnamed_242; 12885_2016_2899_MOESM14_ESM.xlsx-CBS_Amp_Del-Unnamed_234; 12885_2016_2899_MOESM14_ESM.xlsx-CBS_Amp_Del-Unnamed_235
Genes (609): ATP6V1B2, MRPL15, RAB2A, RPS20, ZC3H3, ENPP2, RHOBTB2, TNFRSF10C, MTSS1, PRSS55, PSD3, MSRA, PABPC1, ADGRA2, CHRNA2, DDHD2, ASH2L, FDFT1, FZD6, ZNF517, GNRH1, OPRK1, NEIL2, ADCK5, SOX7, PARP10, ATP6V1H, EIF3H, GSDMD, RP1, PDE7A, DPYS, CNOT7, SFTPC, SORBS3, NRBP2, PEX2, ARFGEF1, LSM1, FAM91A1, CA1, GSDMC, DSCC1, MAK16, PLPBP, GFRA2, LACTB2, XKR4, ZNF704, STAU2, GRHL2, MATN2, BNIP3L, UTP23, UBXN8, FAM86B1, ERICH5, SCRT1, ARC, ADAM18, IMPA1, RNF19A, NKX3-1, TM2D2, TRPA1, DCTN6, DNAJC5B, TCEA1, OPLAH, FBXO25, PHYHIP, LAPTM4B, KCNV1, DOK2, CTHRC1, GML, FGL1, FNTA, INTS10, PRKDC, ZNF696, HR, KHDRBS3, CHRAC1, BMP1, PPP1R3B, STMN4, NDUFAF6, CHD7, IDO1, ERI1, HSF1, HGH1, SH2D4A, KCNB2, DEFB134, PMP2, PENK, CPSF1, SLC7A2, DEFB106B, PPP3CC, SAMD12, HOOK3, CSGALNACT1, VPS13B, ESCO2, DEFB104B, RBM12B, SLC39A4, MTDH, RAD54B, ATAD2, SYBU, TMEM70, OXR1, THEM6, CHCHD7, SFRP1, SPAG1, COPS5, TMEM68, DNAAF11, VPS37A, DLGAP2, REEP4, XKR9, DEFB105A, MAFA, BPNT2, CA2, DCAF13, SLC33A2, SLC20A2, ZNF395, PPP2CB, LRRC24, GATA4, VXN, POLR3D, TNFRSF10B, HGSNAT, TMEM74, LYN, VCPIP1, WRN, PSCA, BIN3, PTDSS1, ASAP1, CA3, RMDN1, PBK, PLAT, NUDT18, EBF2, CYP11B1, ZNF623, MAF1, EXTL3, TAF2, DEFB103B, BLK, RPL8, RDH10, CDH17, GGH, TOX, NRG1, RAB11FIP1, EFR3A, TMEM67, ZC2HC1A, NIPAL2, PXDNL, COLEC10, ESRP1, LETM2, ADAMDEC1, SNX16, CPA6, SPAG11A, SLC18A1, SLCO5A1, MICU3, GFUS, VPS28, NECAB1, FAM110B, DEFB1, LPL, STC1, TYW2, DOCK5, DEFB107A, RHPN1, PCMTD1, LZTS1, INTS8, TPD52, PPDPFL, ZFAND1, FBXO43, PRAG1, CTSB, ZNF703, DEFA6, RALYL, RNF139, TRAPPC9, FGF17, FBXL6, EXOSC4, ZFP41, SPAG11B, YWHAZ, CYP7A1, POLR2K, CLXN, NAT1, ZFTRAF1, PNMA2, OTUD6B, ZDHHC2, SLC30A8, SCX, IKBKB, VIRMA, LY6E, DLC1, TMEM71, SMIM19, ERICH1, TOP1MT, TTI2, PTK2, PDLIM2, LRRCC1, NSMAF, DUSP4, MTBP, SCARA5, ZNF596, DEFA5, GPR20, CRISPLD1, COL22A1, NSMCE2, DEFB105B, XKR6, ADRB3, STAR, TP53INP1, TIGD5, TNFRSF10D, C8orf58, ZNF34, MTFR1, TRHR, MROH6, CA13, PIWIL2, TCIM, RIPK2, LY6K, ZNF16, GPAT4, FGFR1, GDAP1, SACK1H, MAL2, MTMR9, NKX6-3, MED30, SQLE, LRATD2, ADAM7, TRPS1, EMC2, TDRP, SDC2, SLC25A32, GTF2E2, HEY1, JRK, RGS22, KCNU1, SCARA3, MTMR7, COL14A1, NPM2, PYCR3, NSD3, TMEM65, COMMD5, MCM4, EPHX2, OR4F21, TUSC3, RNF170, CNBD1, ENY2, EIF3E, PEBP4, SPIDR, UBE2W, PHF20L1, TRAM1, CRH, RP1L1, MRPL13, FABP9, FHIP2B, POFUT3, DEFA4, TEX15, RGS20, CDCA2, SGCZ, TSPYL5, DCAF4L2, EBAG9, KAT6A, MMP16, CYP11B2, PPP2R2A, SLC52A2, EYA1, FBXO16, SLURP1, DUSP26, DPY19L4, GEM, SLC10A5, ODF1, DEFB130A, TSNARE1, RB1CC1, PDP1, ADAM28, PKHD1L1, SPATC1, TONSL, PPP1R16A, NDUFB9, MYC, WWP1, ZMAT4, C8orf76, AGO2, TTPA, NEFM, BHLHE22, XKR5, HMBOX1, CLVS1, ENTPD4, PRDM14, HTRA4, MCMDC2, SLC7A13, SHARPIN, LY6H, LONRF1, DEFB104A, LY6D, SCRIB, XPO7, LOXL2, PSKH2, FGF20, CHMP7, SDCBP, PUF60, ADGRB1, NEFL, ARHGEF10, FER1L6, CALB1, KCNQ3, CA8, DGAT1, RBIS, PLEKHA2, EEF1D, SOX17, CCNE2, RIMS2, GRINA, OC90, CLU, NUDCD1, CNGB3, PDGFRL, ADAM9, STMN2, TATDN1, KCTD9, MFHAS1, VDAC3, ZNF706, GPIHBP1, ADHFE1, NAPRT, NKAIN3, CSMD3, NCOA2, MYOM2, SLC39A14, TACC1, PREX2, SGK3, DEPTOR, ANXA13, RIDA, MOS, PTK2B, SLC25A37, ADAM32, CYC1, C8orf74, CSPP1, CYRIB, ELP3, ARMC1, PNOC, E2F5, SLC45A4, DCSTAMP, PURG, CIBAR1, GINS4, LGI3, SACK1A, ZNF572, INTS9, DECR1, SNTG1, ZNF250, LEPROTL1, NCALD, ATP6V0D2, PI15, GOLGA7, MRPS28, KIF13B, AZIN1, EGR3, BRF2, PLAG1, MSC, ZHX1, GLI4, UNC5D, C8orf34, SDR16C5, GSR, RSPO2, FAM167A, USP17L2, OSR2, FABP4, TNFRSF10A, STK3, CCDC25, LYPLA1, MSR1, SLC35G5, SULF1, FABP5, NBN, POLB, ZBTB10, MTERF3, OSGIN2, JPH1, PCM1, GPAA1, NTAQ1, POTEA, PTP4A3, HAS2, EIF4EBP1, SNAI2, FBXO32, DERL1, CCAR2, SNTB1, GPT, RNF122, NUGGC, ABRA, COX6C, KLF10, CLN8, ADRA1A, ERLIN2, ADCY8, ATP6V1C1, ZFPM2, SBSPON, DEFB107B, RBPMS, AGPAT5, ALKAL1, SNX31, BAG4, TRIM55, NPBWR1, IL7, THAP1, ADAM2, YTHDF3, ASPH, GOT1L1, DEFB103A, C8orf33, ZNF707, LYNX1, CLDN23, PAG1, UBR5, DPYSL2, MCPH1, SARAF, ANK1, CPNE3, DKK4, PLPP5, DMTN, DEFB136, CHRNB3, CPQ, PKIA, IDO2, CEBPD, GDF6, RAD21, EPPK1, TRIM35, RUNX1T1, AP3M2, PINX1, KBTBD11, TERF1, UQCRB, CCN4, ZFHX4, TBC1D31, LRP12, FZD3, BOP1, ASAH1, TMEM64, MTUS1, CHMP4C, PIP4P2, LRRC14, SLC26A7, RECQL4, RRS1, LYPD2, DEFB106A, KIFC2, ST18, RPL7, ZHX2, TNKS, UBE2V2, TGS1, NDRG1, ZNF251, LY96, NAT2, POP1, CYP7B1, KCNK9, PLEC, ELOC, DEFA1, HNF4G, FOXH1, TNFRSF11B, ZNF7, TRMT9B, ST3GAL1, ZFAT, TG, WASHC5, CSMD1, DEFA3, ANGPT1, CHRNA6, ANKRD46, MAPK15, FAM135B, KLHL38, MYBL1, CFAP418, BAALC, RPL30, TRIB1, PLEKHF2, DENND3, KCNS2, ANGPT2, SLA, EXT1, RRM2B

Column: 12885_2016_2899_MOESM14_ESM.xlsx-PCF_Amp_Del-Unnamed_245
Genes (97): SMARCA2, IFNA7, ADAMTSL1, IFNE, PLGRKT, CAAP1, DOCK8, MPDZ, RIC1, IFNA10, LRRC19, DENND4C, FOXD4, ACER2, RFX3, CDKN2A, ZDHHC21, TTC39B, WASHC1, DMRTA1, INSL6, FOCAD, CNTLN, MLLT3, IFNA16, PSIP1, IFNB1, PUM3, RRAGA, SLC24A2, IFNA14, TYRP1, MTAP, IL33, JAK2, SAXO1, CCDC171, EQTN, UHRF2, GLDC, CDKN2B, PTPRD, IFNA4, TUSC1, BRD10, HAUS6, RLN1, DMAC1, AK3, PLPP6, IFNA2, TEK, PLAA, SNAPC3, IFNK, RANBP6, RPS6, ELAVL2, TPD52L3, IFNA17, KDM4C, MLANA, BNC2, IFNA8, GLIS3, PDCD1LG2, KLHL9, VLDLR, ZNG1A, DMRT3, RCL1, SH3GL2, KCNV2, FREM1, CDC37L1, MOB3B, IFNA1, NFIB, RLN2, IFNA13, CER1, KANK1, IFNW1, SLC1A1, SPATA6L, DMRT1, IFNA5, IFT74, IFNA21, ERMP1, HACD4, IFNA6, CD274, INSL4, DMRT2, PLIN2, LURAP1L

Column: 12885_2016_2899_MOESM14_ESM.xlsx-PCF_Amp_Del-Unnamed_249; 12885_2016_2899_MOESM14_ESM.xlsx-CBS_Amp_Del-Unnamed_243
Genes (5): PCSK5, PRUNE2, FOXB2, RFK, GCNT1

Column: 12885_2016_2899_MOESM14_ESM.xlsx-PCF_Amp_Del-Unnamed_250; 12885_2016_2899_MOESM14_ESM.xlsx-CBS_Amp_Del-Unnamed_244
Genes (5): OMD, CENPP, ASPN, ECM2, OGN

Column: 12885_2016_2899_MOESM14_ESM.xlsx-PCF_Amp_Del-Unnamed_251
Genes (241): ATP6V1G1, ENTREP1, OMD, FOXB2, AUH, TMEM38B, KIAA1958, NMRK1, PRPF4, TJP2, C9orf40, BAAT, DAPK1, CYLC2, TDRD7, ALAD, SEMA4D, TMC1, QNG1, FOXD4L6, OR13C5, AKNA, OR13C3, OR13D1, INIP, TLE1, CNTNAP3, NINJ1, RGS3, CDC26, SEC61B, NIPSNAP3A, PTCH1, ANKRD20A1, VPS13A, BARX1, DNAJC25, OR13C9, PPP3R2, DIRAS2, TSTD2, IARS1, TBC1D2, PHF2, ABHD17B, ABCA1, UGCG, SLC31A1, C9orf85, FOXD4L3, XPA, SLC46A2, CORO2A, TUT7, RFK, MSANTD3, SECISBP2, STX17, GNAQ, NANS, GKAP1, NAA35, HNRNPK, HEMGN, PABIR1, ECPAS, HSDL2, GDA, ANP32B, HSD17B3, ACTL7A, ECM2, PGAP4, ALDOB, TMOD1, FOXE1, ZNF510, FGD3, ZFP37, SNX30, SPATA31E1, TRPM6, OR2K2, MAMDC2, PCSK5, MUSK, ZFAND5, GAS1, RASEF, FRMD3, ZNG1F, PTPDC1, SMC5, GRIN3A, AGTPBP1, ZNF658, FAM120AOS, ZNG1E, CARD19, ORM1, OGN, ANXA1, KLF4, TMEM245, OSTF1, INVS, CDK20, FANCC, NXNL2, ZNF169, ALDH1A1, TNFSF15, NCBP1, S1PR3, TLE4, C9orf43, TRPM3, TMEM268, CTSL, SLC71A2, FKBP15, ERCC6L2, GALNT12, SHC3, TRIM14, SPATA31A1, PRKACG, RMI1, RNF183, IDNK, WDR31, SHOC1, TRMO, SUSD1, APBA1, AMBP, ERP44, FSD1L, PIP5K1B, ZNF367, TEX10, RORB, SLC44A1, PTGR1, CKS2, UBQLN1, PTAR1, ISCA1, CEP78, C9orf152, SPATA31A5, HABP4, ZNF484, FAM120A, CENPP, SPTLC1, RAD23B, ABITRAM, CTSV, ALG2, PSAT1, PALM2AKAP2, CEMIP2, WHRN, C9orf153, NTRK2, ZNF782, COL27A1, ANKS6, PRXL2C, CAVIN4, FBP2, IPPK, NUTM2F, NUTM2G, OR13F1, NR4A3, TGFBR1, MRPL50, ZNF189, OR13C8, FBP1, NIPSNAP3B, GADD45G, ZNF483, SLC28A3, PTPN3, OR13C4, SYK, ELP1, EPB41L4B, SLC31A2, ZNF462, GNG10, TXN, GCNT1, SPATA31A3, BSPRY, TMEFF1, CFAP95, IGFBPL1, SPIN1, GABBR2, PRUNE2, FOXD4L4, BICD2, GNA14, CARNMT1, TAL2, ZNF618, TXNDC8, KLF9, AOPEP, WNK2, PGM5, RNF20, COL15A1, TMEM252, POLE3, NOL8, OR13C2, NFIL3, FXN, SPATA31A7, SVEP1, SLC35D2, ACTL7B, CDC14B, HDHD3, GOLM1, ROR2, CTNNAL1, KIF27, SUSD3, FRRS1L, PTBP3, ASPN, SMC2, FKTN, ORM2, KIF12

Column: 12885_2016_2899_MOESM14_ESM.xlsx-PCF_Amp_Del-Unnamed_253
Genes (18): PRKG1, PCDH15, BICC1, ZWINT, DKK1, TMEM26, PHYHIPL, RHOBTB1, UBE2D1, SLC16A9, TFAM, CCDC6, CSTF2T, ANK3, IPMK, MBL2, CISD1, FAM13C

Column: 12885_2016_2899_MOESM14_ESM.xlsx-PCF_Amp_Del-Unnamed_254
Genes (7): HNRNPH3, SLC25A16, CCAR1, STOX1, DNA2, TET1, RUFY2

Column: 12885_2016_2899_MOESM14_ESM.xlsx-PCF_Amp_Del-Unnamed_255; 12885_2016_2899_MOESM14_ESM.xlsx-CBS_Amp_Del-Unnamed_251
Genes (16): ANXA7, CAMK2G, PLAU, MYOZ1, SYNPO2L, CHCHD1, DNAJC9, MRPS16, USP54, CFAP70, PPP3CB, MSS51, SEC24C, NDST2, POFUT4, ZSWIM8

Column: 12885_2016_2899_MOESM14_ESM.xlsx-PCF_Amp_Del-Unnamed_257
Genes (129): LIPK, SLF2, PIK3AP1, HHEX, SLIT1, PTEN, LIPA, LIPN, CEP55, RBP4, CYP2C18, CYP2C19, CYP2C9, PAX2, NDUFB8, BLNK, ARHGAP19, BLOC1S2, MORN4, OPALIN, FRA10AC1, HECTD2, CRTAC1, SLC35G1, R3HCC1L, ENTPD1, MRPL43, EXOC6, TLX1, PCGF5, PPP1R3C, MYOF, TNKS2, WNT8B, IDE, ANKRD22, LCOR, IFIT1B, IFIT5, PDZD7, FRAT1, ZFYVE27, HTR7, PANK1, CPEB3, UBTD1, FFAR4, GOT1, LGI1, HELLS, STAMBPL1, EXOSC1, ZDHHC16, FRAT2, PI4K2A, KAZALD1, CUTC, ALDH18A1, AVPI1, LZTS2, ANKRD2, HIF1AN, PKD2L1, ANKRD1, ENTPD7, SFXN3, CCNJ, CWF19L1, ERLIN1, CC2D2B, COX15, IFIT1, CYP26A1, ACSM6, PGAM1, ABCC2, CYP2C8, C10orf62, TLL2, LIPF, BTAF1, MINPP1, CYP26C1, FAS, TBC1D12, CHUK, RRP12, PDLIM1, MARCHF5, TCTN3, SFRP5, TM9SF3, ACTA2, IFIT2, NKX2-3, LOXL4, SHLD2, NOC3L, PLCE1, NUTM2D, DNMBP, SORBS1, RNLS, PDE6C, ATAD1, PAPSS2, GOLGA7B, SLC16A12, ZNF518A, RPP30, HPS1, KIF11, NUTM2A, CH25H, CPN1, HPSE2, PYROXD2, SEMA4G, MMS19, SLC25A28, DNTT, FGFBP3, KIF20B, CNNM1, LIPJ, SCD, IFIT3, HOGA1, SEC31B

Column: 12885_2016_2899_MOESM14_ESM.xlsx-PCF_Amp_Del-Unnamed_260; 12885_2016_2899_MOESM14_ESM.xlsx-CBS_Amp_Del-Unnamed_256
Genes (32): PPP2R2D, BNIP3, EBF3, MTG1, UTF1, TCERG1L, NKX6-2, ADGRA1, STK32C, CYP2E1, PWWP2B, ZNF511, ECHS1, DUX4, MGMT, JAKMIP3, SYCE1, PRAP1, LRRC27, PAOX, TUBGCP2, ADAM8, CFAP46, FRG2B, CALY, VENTX, KNDC1, GLRX3, SPRN, INPP5A, DPYSL4, FUOM

Column: 12885_2016_2899_MOESM14_ESM.xlsx-PCF_Amp_Del-Unnamed_262
Genes (141): OR52H1, TRIM3, OR52E4, RPL27A, C11orf42, NRIP3, OR2D3, OR10A5, TRIM21, TRIM6-TRIM34, HBG1, OR52A1, SYT9, PPFIBP2, OR52I2, SBF2, OR51T1, TMEM9B, EIF3F, OR51A7, OR10A4, ZNF215, OR52I1, CCKBR, UBQLN3, C11orf16, TUB, EIF4G2, AMPD3, IPO7, ZNF214, DNHD1, OR52B6, OR52B4, RIC3, TRIM22, HBE1, OR56A1, OR51D1, RBMXL2, RRM1, FHIP1B, CTR9, OR51A4, GALNT18, HPX, OR52N5, OR10A6, OR5P3, OR5P2, OR56B4, APBB1, OR51E1, AKIP1, IRAG1, RNF141, DENND5A, TRIM34, OR51B6, STIM1, OR51S1, MRPL17, ARFIP2, OR56A3, OR51L1, OR51B5, OR2AG2, OR10A2, TRIM6, CYB5R2, SCUBE2, DCHS1, OR51A2, OR52E6, HBB, TMEM41B, TIMM10B, SWAP70, SMPD1, OR52K1, OR52E2, OR52K2, OR51I1, OR51G2, MMP26, LMO1, HBG2, OR2AG1, OR52N2, ZNF143, RHOG, OR10A3, OR51B4, TPP1, TAF10, HBD, OR56A4, STK33, ADM, OR52L1, UBQLNL, TRIM68, OR52A5, OR52N4, OVCH2, ASCL3, OR52W1, OR51Q1, DENND2B, CHRNA10, OR52R1, RRP8, OR52N1, ILK, OR52D1, DKK3, OR52J3, OR51I2, OLFML1, OR51M1, OR51V1, CAVIN3, OR52B2, OR51F2, NUP98, LYVE1, WEE1, OR51F1, OR2D2, OR52M1, OR52E8, OR56B1, TRIM5, OR51B2, CNGA4, OR51G1, USP47, NLRP10, NLRP14, OR51E2, OR6A2

Column: 12885_2016_2899_MOESM14_ESM.xlsx-PCF_Amp_Del-Unnamed_263; 12885_2016_2899_MOESM14_ESM.xlsx-PCF_Amp_Del-Unnamed_269; 12885_2016_2899_MOESM14_ESM.xlsx-CBS_Amp_Del-Unnamed_262
Genes (1168): MRGPRX1, TRAF6, POLR2L, CCDC87, SAC3D1, ADAMTS15, THY1, NPAS4, ZBTB3, SCN3B, CAPRIN1, BTBD10, PGA5, TMPRSS4, MAP6, RNF26, OR5M11, CDON, DGAT2, CAT, SLC43A1, COX8A, PGA3, PRDX5, FAM89B, CAPN1, MRGPRX2, CSTPP1, NHERF4, FGF4, KCNQ1, OR4C45, GUCY1A2, NAT10, PC, PRMT3, LYVE1, PTPRJ, FADS1, IFITM3, TAGLN, IFITM5, ESAM, OR52B2, PKNOX2, METTL15, CBL, NAA40, B3GNT6, PLAAT5, OR5T3, TMEM132A, OR56B4, OR8J3, CCDC83, BCL9L, CARS1, ARHGEF12, TSKU, HTATIP2, OR5P2, COP1, LGR4, CHORDC1, OR8B8, OR8H1, CCDC85B, SCGB1D1, KCNC1, MFRP, YIF1A, DNAJB13, NXPE1, KRTAP5-3, NRIP3, OR52R1, HPX, TRPM5, CD3G, ROBO3, KRTAP5-8, RCOR2, JHY, MOGAT2, ZP1, GAB2, OR2D2, OR52N1, OR51I2, THYN1, RIC8A, OSBP, PIK3C2A, OR52D1, EHBP1L1, CFAP300, FAM111B, BCO2, ZNHIT2, OLFML1, KMT5B, PAAF1, AKIP1, EHF, SRPRA, HSPB2, PLCB3, PPME1, GLB1L3, ALDH3B1, PPFIBP2, POGLUT3, DNAJC24, CCDC34, LRFN4, RIN1, RPS6KA4, MAP4K2, SLC22A10, CRYAB, JRKL, OR5AR1, POLD3, CRACR2B, CASP5, FADD, SYT13, MMP7, RELT, DGKZ, UBQLNL, SELENOH, CHID1, EFEMP2, OR8U8, MMP13, INSC, GPR83, OR6M1, MRGPRE, P4HA3, EXT2, ALX4, ARAP1, ZPR1, CLP1, MARK2, KRTAP5-10, TNNT3, OR5B17, TOLLIP, FOXR1, PHOX2A, OR4X1, OR8J1, TMEM151A, MS4A12, KRTAP5-7, TEAD1, OR9Q1, MYEOV, C11orf16, MS4A15, APLP2, OR9G4, REXO2, ANGPTL5, NDUFC2, FRMD8, HBG2, GNG3, OR9I1, TMEM138, BRMS1, RCN1, RAB38, PPP2R5B, CABP4, FNBP4, SLC37A2, OR52A1, PLEKHB1, SLC67A1, FLRT1, INKA1, ZC3H12C, CDC42EP2, EED, CD3E, SLC37A4, ELP4, OR5A2, VWCE, CLCF1, OR10A6, PATE2, ALG8, VEGFB, LMO1, GALNT18, DRD2, SLN, DYNC2H1, LRRC51, LRRC55, B3GAT3, GAS2, MMP10, LMO2, POU2AF1, PCSK7, STARD10, SPA17, SLC22A9, ATG2A, DDX25, HIPK3, OR5AP2, CAVIN3, OR52I1, NAALADL1, BSCL2, E2F8, SERPING1, OR5T2, RBM7, OR6A2, DEAF1, OR51Q1, TIMM8B, P2RX3, FJX1, GRIK4, LRP4, CARD18, PUS3, ATG16L2, PLAAT3, OR52B6, CWC15, FHIP1B, PTPMT1, SF1, OR51A2, ANO9, OR10AG1, KAT5, PNPLA2, MMP1, RBM4B, SMTNL1, BARX2, RAB6A, TP53AIP1, OR4C13, TBCEL, MS4A5, KCNJ1, CLMP, GPHA2, PAFAH1B2, OR51G2, C11orf71, OR8D2, TMEM179B, MPPED2, OR52N2, OAF, FZD4, TPCN2, CDHR5, KDM2A, CD81, FOXRED1, MMP12, SNX19, DCHS1, MS4A3, PDHX, TMEM135, TTC17, KBTBD4, INTS4, CNOT12, OR6Q1, OR52E8, KCNE3, BIRC2, TMEM123, OR52I2, OR51B4, OR56A4, RBMXL2, NELL1, MMP8, OR52E6, OR5A1, GPR152, SLC22A12, OR5M9, ADAMTS8, KCNJ11, MUC2, ABTB2, OR4C15, DPAGT1, RPUSD4, EML3, AHNAK, SSRP1, NEU3, SLC25A22, ASRGL1, CFAP68, KDM4D, USP35, CLPB, MYRF, TP53I11, GDPD5, MAML2, FLI1, ME3, ARHGAP32, TIMM10, APOC3, DTX4, CD44, OR52H1, PLAAT4, ARHGAP42, NDUFS3, FAM111A, EEF1G, BAD, MUC6, ROBO4, OR4A47, CRY2, TIGD3, TALDO1, CCDC81, OR52M1, OR52N5, BATF2, PTDSS2, RASGRP2, SLC3A2, CALCA, USP2, OR5F1, OR51A7, VSIG2, OR6X1, INPPL1, PAMR1, MS4A8, SCGB1D4, ART5, OR5M10, SLC36A4, TYR, CELF1, HEPACAM, TMEM41B, OPCML, OR5J2, KCNK7, VPS26B, SDHD, OR9Q2, LAMTOR1, ANO3, OR52K1, ZFPL1, SLC25A45, CTNND1, FADS2, CCKBR, OR5M8, ANKRD49, TCIRG1, OR10G4, NDUFS8, LRRC32, SYT8, IFTAP, ENDOD1, PAK1, NCAM1, ACAT1, PGM2L1, PCNX3, HSPA8, SPCS2, LIN7C, OR6T1, CTSD, FXYD6, OOSP2, HPS5, MS4A2, COPB1, IGF2, NPAT, OR8A1, RPS25, DDI1, ASCL2, GLYATL2, DEPDC7, SLC35F2, NCAPD3, OR8U1, ACRV1, PATL1, TMPRSS5, TSGA10IP, CTSW, PRSS23, HEPHL1, CASP1, ALKBH8, MRGPRX4, TUB, TRIM68, SPDYC, CD248, MS4A7, EPS8L2, IPO7, TAF10, KCTD14, SLC22A25, APOA5, MS4A6A, SAAL1, OR51D1, TSSC4, ARL14EP, CDC42BPG, DDX10, ZNF408, PDGFD, INS-IGF2, SLC5A12, MMP20, ABCG4, SAA2, NXPE4, MSANTD4, ZDHHC13, ST14, POLD4, SIK2, STX3, TM7SF2, BRSK2, OR4A16, OR8U3, RPLP2, COMMD9, RAD9A, OR51G1, PKP3, MS4A13, OR51V1, CSRP3, VPS37C, GDPD4, OR56A3, ADM, SIRT3, TIRAP, CADM1, DIXDC1, ZW10, LARGE2, ARFIP2, FEN1, SCGB1C1, F2, DKK3, POLR2G, IMMP1L, NLRX1, TMEM134, PHLDB1, C2CD2L, VPS11, MUC15, SYTL2, LDLRAD3, CNTF, DPF2, CCDC15, ATL3, SOX6, ILK, HRAS, ROM1, CHRDL2, MTCH2, IRF7, OR4D6, FTH1, MPEG1, RAB1B, SLC39A13, DNAJC4, LTO1, C11orf24, ZNF214, CTTN, CCDC86, FSHB, NUDT8, LGALS12, WEE1, OR51E2, RHOG, SMCO4, CD5, RNH1, SLCO2B1, TMEM25, MYO7A, DBX1, FCHSD2, P2RY6, CPT1A, MS4A6E, SBF2, GATD1, CRTAM, SERPINH1, SYT9, PRG3, HTR3B, COA4, CSTF3, KRTAP5-1, FDX1, NUMA1, KIAA1549L, RASSF10, TRIM5, SORL1, RTN3, AQP11, IFITM1, BET1L, PTPRCAP, SCGB1A1, DPP3, NNMT, MRPL11, PITPNM1, OR8K1, FGF19, CHEK1, SNX32, KRTAP5-11, HBG1, TBX10, FXYD2, OR4X2, SRSF8, PIH1D2, OR10V1, MAPK8IP1, INCENP, YPEL4, CREB3L1, KCNA4, TRIM21, OR51M1, OR5T1, PSMD13, PPP2R1B, CKAP5, OR8B4, PRPF19, UBE2L6, MRPL48, MPZL3, OR5B12, PDE3B, DENND2B, ASCL3, CATSPER1, WT1, OR52E4, SAXO4, TPP1, MRGPRD, OR51L1, CABP2, PSMC3, PICALM, MRPL16, BBS1, FIBIN, VWA5A, ATM, OR52A5, UBQLN3, BSX, FAR1, RPL27A, FYRD1, TMPRSS13, LMNTD2, ELF5, OR5D18, RASSF7, IL18, SDHAF2, SCN4B, PLEKHA7, TIMM10B, ZNF143, HEPN1, THAP12, OR10G8, SLC35C1, ETS1, C11orf42, OR9G1, ABCC8, OR51A4, CXCR5, PACSIN3, OR8K5, APIP, UBE4A, NKAPD1, NLRP6, OR4S1, IRAG1, WNT11, KRTAP5-2, OR5W2, SWAP70, SESN3, OR56B1, EIF4G2, SIDT2, GAL3ST3, KMT2A, NLRP14, GTF2H1, TTC9C, CCDC88B, LRP5, PPFIA1, TMEM45B, RBM14, SCN2B, DRD4, ALKBH3, OR1S1, FADS3, OR52N4, OR8G5, OR5M3, MYOD1, PHLDA2, SLC22A8, OR5AK2, OR52K2, TRIM29, ST3GAL4, FOLH1, MTA2, APOA1, RAPSN, C11orf68, NECTIN1, ZBTB44, TCN1, ANO1, FERMT3, QSER1, SIPA1, JAML, OR5B3, LAYN, TRIM6, OR10W1, HYLS1, DCPS, OR52J3, CTR9, RIC3, SLC29A2, SF3B2, CCND1, TBC1D10C, ARHGAP1, OR5P3, GLB1L2, TMEM225, SIRAL1, CWF19L2, GRAMD1B, TMEM109, OR51S1, PARVA, TOP6BL, STIM1, RRAS2, OR5B21, PEX16, AGBL2, RNF121, MEN1, ART1, OR2AG2, TKFC, OR8K3, RSF1, ZNF195, POU2F3, B4GALNT4, RNASEH2C, SCYL1, ACTN3, CDK2AP2, TRPT1, DUSP8, TSPAN18, STIP1, PTS, BLID, MRPL17, RAG1, LDHC, CHRM1, ALDH3B2, SLC15A3, OR5M1, PDE2A, SPATA19, LTBP3, CAPN5, KCNJ5, SAA4, TAF6L, ZNRD2, API5, UEVLD, BACE1, HSD17B12, MSANTD2, OR8D1, APLNR, CEP57, IL18BP, GAL, UNC93B1, DLAT, NDUFV1, ZNF202, BUD13, RNF141, DNHD1, IGHMBP2, TLCD5, OR8D4, ACP2, MS4A14, CHRM4, OR52W1, DCUN1D5, OR10A5, SNX15, OR4P4, ANAPC15, SAA1, PLAAT2, DDIAS, P2RY2, OR4C6, CEND1, PRRG4, DDB2, H2AX, MMP26, ALG9, RRM1, ARHGEF17, TMX2, HTR3A, OR8H2, TMEM126A, MRGPRX3, SLC1A2, LSP1, OR4C12, SCUBE2, HINFP, CD151, C11orf58, CCDC82, FAM168A, ZDHHC5, FOLR3, C11orf52, DCDC1, XRRA1, FGF3, TRMT112, EIF3M, AMOTL1, OR8G1, OR10G9, APOA4, RRP8, TESMIN, OR52E2, BKGD, GLYATL1, OR5L1, AASDHPPT, CYP2R1, SPI1, OTUB1, PGR, STT3A, C1QTNF5, MRE11, PTH, INTS5, DRAP1, MUS81, TMEM86A, TRIM6-TRIM34, OR8H3, EIF3F, PGA4, OVCH2, EMSY, OR8B2, MRGPRF, CD59, PELI3, TECTA, PRDM11, C1QTNF4, OR4A5, CYB561A3, PPP1CA, RPS6KB2, OR10A2, PCF11, OR8I2, EXPH5, CEP126, CD82, CCDC73, MTNR1B, LRRC56, TRAPPC4, DAGLA, MAP3K11, OR2AT4, KRTAP5-5, OR51B2, OR8B3, RDX, UPK2, NUCB2, OR51B6, RAB3IL1, DSCAML1, MRPL23, C11orf65, BMAL1, FIBP, MED19, OR2AG1, JAM3, SC5D, OR4A15, NLRP10, ESRRA, POU2AF2, ANKRD13D, DENND5A, CDCA5, DLG2, ACY3, LUZP2, MMP3, ARCN1, NARS2, KRTAP5-4, CHST1, LDHAL6A, PYGM, SIAE, TRIM34, CTSF, B3GAT1, ZBTB16, BDNF, CDKN1C, NADSYN1, ZDHHC24, CCDC89, FOLR1, HYOU1, AAMDC, TUT1, CEP164, OR51I1, RELA, SMPD1, SCGB2A2, MCAM, PRDM10, POLA2, THRSP, KIRREL3, MYBPC3, EIF1AD, TRIM48, TSPAN32, OR1S2, ANKRD42, INS, TH, CASP4, KLC2, MUC5AC, NUP160, TRIM51, FAM76B, STX5, IFITM2, PANX3, RNF169, OR51E1, OR5L2, SYT7, PIWIL4, TTC36, UBASH3B, GLYAT, TRIM49, SYT12, SLC17A6, USP28, MTMR2, TTC12, OR5D14, ZNF215, OR10S1, CCS, SVIP, ATP5MG, FAT3, OR51T1, BEST1, SLC43A3, CHRNA10, OR4D9, IL10RA, OR10A4, CHKA, OR5I1, CST6, PTGDR2, CNGA4, FUT4, WDR74, OR10G7, SLC22A6, UCP2, PIDD1, RHOD, UVRAG, NXF1, PAX6, CUL5, BIRC3, HBE1, C2CD3, SHANK2, ARFGAP2, SERGEF, MS4A10, CORO1B, DEFB108B, CYB5R2, AP2A2, ATG13, PPP6R3, FKBP2, LPXN, TRPC6, PATE1, TNNI2, RPS3, TSG101, BTG4, IGSF22, NUDT22, MICAL2, GRK2, HNRNPUL2, FANCF, MRPL21, OR5B2, OMP, RAB30, MPZL2, PHF21A, EI24, OR4S2, CIMAP1A, BANF1, PRCP, NUP98, OR4C16, DEUP1, OR52B4, FOLR2, MED17, SCGB1D2, SIGIRR, TAF1D, PACS1, HMBS, CNTN5, ACER3, SPON1, SPTBN2, OR52L1, FOSL1, RCE1, NAP1L4, SCGB2A1, SCT, OR5D16, PSMA1, OR5AS1, TCP11L1, ARL2, PPP1R14B, NFRKB, NRXN2, CD3D, CD6, OR51F2, UCP3, MS4A1, KRTAP5-6, CNIH2, FBXO3, TMEM80, AIP, OR4C3, TRIM3, BBOX1, PGGHG, TPH1, ANKK1, CALCB, OR4D5, CTSC, CCDC90B, CEP295, DDB1, NOX4, FAU, MDK, APBB1, KRTAP5-9, OR4D11, OR2D3, NAV2, HBB, TMEM126B, TRIM22, USH1C, MRPL49, OR51F1, HARBI1, HBD, KBTBD3, OR4C11, MACROD1, OR4B1, TENM4, EHD1, SART1, OR51B5, RNF214, RPS13, GANAB, IFT46, OR9G9, SYVN1, GSTP1, PRG2, TMEM9B, OVOL1, SLC6A5, OR4C46, OR5D13, DDX6, GRIA4, TSPAN4, FEZ1, PTPN5, AMBRA1, GPR137, SSH3, TMEM258, YAP1, MMP27, OR10Q1, TEX12, CLNS1A, LRRC4C, GRM5, ACCS, USP47, NAALAD2, RTN4RL2, KCTD21, KCNK4, OR56A1, OR5AN1, MADD, RAG2, IGSF9B, ZFP91, OR10A3, NR1H3, OR4D10, LDHA, MUC5B, ARRB1, KIF18A, ANO5, HIKESHI, SLC22A11, STK33, AMPD3, SPTY2D1, RBM4, PANX1, TRIM44, OSBPL5, NRGN, OR8B12, TREH, ELMOD1, ARHGAP20, MS4A4A, DHCR7, ACAD8, CREBZF, CENATAC, CFL1
